Gene lists read by software from the paper's tables and supplementary files (Rummagene). Names were converted to human gene symbols, whatever the organism studied; row order is not kept.

Genes (57): ABCB1, ACSL4, ADRA1A, ADRA2B, ADRA2C, ADRB1, AR, CALY, CARTPT, CDH5, CHRM1, CHRM2, CHRM3, CHRM4, CHRM5, CRBN, DRD1, DRD2, DRD3, DRD4, EDNRA, EDNRB, EGFR, ESR1, FDPS, GGPS1, GSTP1, HRH4, HTR3A, IMPDH1, IMPDH2, MAOA, MAOB, NR3C2, OCA2, OPRD1, PBRM1, PPARA, PPARD, PPARG, PTGS2, RXRA, RXRB, RXRG, SLC15A1, SLC18A2, SLC22A11, SLC22A6, SLC22A8, SLC6A2, SLC6A3, SLC6A4, TAAR1, TNF, TNFSF11, UGCG, VDR
Column: jmir_v26i1e48572_app1.xlsx-Zone_two-Target

Paper: PMC11102038
